Paper: PMC7656777
Gene lists read by software from the paper's tables and supplementary files (Rummagene). Names were converted to human gene symbols, whatever the organism studied; row order is not kept.

Column: fonc-10-590033.nxml--Gene_s
Caption: studies clearly demonstrate a cooperation between predisposing variants and somatic aberrations in NB initiation (**Table 4**)  Germline–somatic interactions identified in genes predisposing to pediatric tumorsTP53ELP1KIF15MMP20EGR2NR0B1
Genes (22): ACYP2, BARD1, BMF, CCND2, CDKN1A, CDKN1B, CTNNB1, DDX1, DDX3X, DLG2, GLI2, GRM4, HSD17B12, KIZ, KRAS, MMP20, NFIB, NHS, NKX2-2, PTPRM, SPAG16, TARDBP

Column: fonc-10-590033.nxml--Gene_s_associated
Genes (32): APC, ASXL1, ATM, BUB1B, CBL, CDKN1C, CREBBP, DICER1, DIS3L2, EZH2, GLI3, GPC3, HRAS, KMT2D, MEN1, MSH2, MSX1, NBN, NF1, NF2, NSD1, PHOX2B, PIK3CA, PTCH1, RB1, RECQL4, SDHB, SOS1, SUFU, TP53, TRIM37, WT1

Column: fonc-10-590033.nxml--Gene
Genes (6): EGR2, ELP1, KIF15, MMP20, NR0B1, TP53
